Paper: PMC8007885
Source: Rummagene, which extracts columns of genes from supplementary tables. Genes are given as human symbols even where the study used another organism, and not in the table's order.

Column: Data_Sheet_1.docx-0-Name; Data_Sheet_1.docx-1-Name
Caption: Table 5 and the most relevant clinical trials around PAK regulators and effectors in **Supplementary Table 6**  Clinical trials of PAK regulators and effectors  Click here for additional data file
Genes (6): PAK1, PAK5, PAK2, PAK3, PAK4, PAK6
